Paper: PMC10207914
Source: Rummagene, which extracts columns of genes from supplementary tables. Genes are given as human symbols even where the study used another organism, and not in the table's order.

Column: CN-21-457.nxml--Unnamed_1
Caption: **1**  Drugs targeting TAMs in gliomasCSF-1R, c-KIT, FLT3, and c-FmsCSF1RVEGFR1-3VEGFR1-3, PDGFR-α/β, c-KitVEGFAAngiopoietin-2/ VEGFA bispecificVEGFR1-3, CSF-1R, c-Kit, Flt-3, and PDGFR-α/βCYP4A, CYP4X1CHI3L1CCL2MCP-1TRKA/B/C, CSF-1RTLR4TLR9CXCR4CD47CD40, HLA-DR, CCR7, CD163, CD206CD163, IL-10STAT3MerTKMERKTAXLAKT, JNKHSP70CD40
Genes (12): CXCR4, AXL, CCL2, CD40, HSPA1A, TLR4, CHI3L1, STAT3, CSF1R, CD47, TLR9, VEGFA
